Gene lists read by software from the paper's tables and supplementary files (Rummagene). Names were converted to human gene symbols, whatever the organism studied; row order is not kept.

Genes (1555): A2M, AARS1, ABCB5, ABCD1, ABCE1, ABCF1, ABCF3, ABHD12, ABHD16A, ABI1, ABI3, ABR, ACAA2, ACAT2, ACIN1, ACLY, ACO2, ACOT7, ACP5, ACSBG1, ACSL3, ACSL4, ACSL5, ACTA2, ACTB, ACTG1, ACTL6A, ACTN4, ACTR10, ACTR1A, ACTR1B, ACTR2, ACTR3, ACTR5, ADARB2, ADD3, ADRM1, AFF4, AFP, AFTPH, AGAP2, AGAP3, AGBL1, AGFG1, AGPS, AHCY, AHCYL2, AHNAK, AHR, AHSG, AIMP1, AIMP2, AIP, AKAP10, AKAP11, AKAP12, AKAP13, AKNA, AKR1A1, ALB, ALDH16A1, ALDH18A1, ALDH1A2, ALDH3A2, ALDH9A1, ALDOA, ALDOC, ALMS1, ALOX12B, ALOX15, ALOX5AP, ALYREF, AMPD2, ANKRD17, ANXA1, ANXA11, ANXA2, ANXA4, ANXA5, ANXA6, ANXA7, AP1B1, AP1G1, AP1M1, AP2A1, AP2B1, AP2M1, AP3B1, AP3D1, AP3M1, AP3M2, AP3S1, AP3S2, AP5M1, AP5Z1, APBB1IP, APC, APEH, APEX1, APMAP, APOBEC3G, APOBR, APOE, APOH, APPL2, ARC, ARCN1, ARF4, ARFGEF2, ARG1, ARHGAP17, ARHGAP25, ARHGAP30, ARHGDIA, ARHGEF1, ARHGEF18, ARHGEF40, ARHGEF6, ARHGEF7, ARID1A, ARID2, ARID3A, ARL6IP5, ARMC8, ARNT, ARPC1B, ARPC2, ARPC3, ARPC4, ARPC5, ARPC5L, ARRB1, ART4, ASF1A, ASPH, ATF6B, ATG3, ATG7, ATG9A, ATIC, ATL3, ATN1, ATP10B, ATP13A1, ATP2A2, ATP2A3, ATP5F1A, ATP5F1B, ATP5F1C, ATP5PB, ATP5PO, ATP6AP1, ATP6V0A1, ATP6V0A2, ATP6V0D1, ATP6V1A, ATP6V1B2, ATP6V1C1, ATP6V1E1, ATP6V1F, ATP6V1G1, ATP6V1H, ATP7A, ATP9B, ATXN1, ATXN1L, ATXN2L, ATXN7, AZGP1, B2M, BAG2, BAG3, BAIAP2, BAP1, BCAP31, BCAR1, BCAR3, BCAS2, BCL2L1, BCL9L, BCLAF1, BHLHE40, BICD1, BICD2, BIN2, BIRC6, BLTP3B, BLVRA, BLVRB, BNIP1, BOD1L1, BRD8, BRK1, BTF3L4, BTK, BUB3, BZW1, C1orf174, C3, C4A, CA2, CABIN1, CACYBP, CALM2, CALML5, CALR, CAMK2D, CAMSAP3, CAND1, CANX, CAP1, CAPG, CAPN1, CAPRIN1, CAPZA1, CAPZA2, CAPZB, CARM1, CARS1, CASP14, CASP7, CAST, CAT, CCDC47, CCDC6, CCDC88B, CCNC, CCNK, CCNT1, CCT2, CCT3, CCT4, CCT5, CCT6A, CCT7, CCT8, CD180, CD209, CD44, CD63, CDAN1, CDC23, CDC37, CDC42, CDC42BPB, CDC50A, CDK11A, CDK12, CDK19, CDK5RAP3, CDK9, CDKN2AIP, CDV3, CENPV, CEP170, CEP192, CEP43, CEP85, CFL1, CHD4, CHERP, CHIC1, CHMP1B, CHMP4B, CHP1, CHTF8, CHTOP, CKAP4, CKAP5, CLASP2, CLCN3, CLEC3B, CLIC1, CLTA, CLTC, CNBP, CNDP2, CNGA1, CNOT1, CNOT10, CNOT12, CNOT2, CNOT3, CNOT6L, CNOT7, CNOT8, COPA, COPB2, COPG1, CORO1A, CORO1B, CORO1C, CORO7, COTL1, CPA4, CPPED1, CPSF1, CPSF2, CPSF3, CPSF4, CRABP2, CREBBP, CRYBG3, CSDE1, CSK, CSNK1D, CSNK2B, CSTB, CSTF2, CSTF3, CTBP1, CTNNA1, CTNNB1, CTRC, CTSA, CTSB, CTSZ, CTTNBP2NL, CUTC, CUX1, CYB5R3, CYFIP1, CYLD, CYP2S1, CYTH1, DAD1, DAGLB, DAPK3, DARS1, DBI, DBNL, DCAF7, DCD, DCP1A, DCP1B, DCP2, DCTN2, DCTN3, DCTN4, DCTN6, DDB1, DDOST, DDRGK1, DDX1, DDX17, DDX20, DDX23, DDX39B, DDX3X, DDX46, DDX5, DDX6, DECR2, DENND4C, DERL1, DES, DGKZ, DHCR7, DHRS11, DHRS9, DHX15, DHX30, DHX9, DIAPH1, DIDO1, DLST, DMAP1, DNAJA1, DNAJC10, DNAJC13, DNAJC21, DNAJC7, DNM2, DNTTIP1, DOCK2, DOCK8, DPM1, DPP10, DPY30, DPYSL2, DR1, DRG1, DSC1, DSG1, DSP, DYNC1H1, DYNC1LI1, DYNLL1, DYRK1A, DYSF, ECH1, ECM1, EDARADD, EDC3, EDC4, EDF1, EEF1A1, EEF1B2, EEF1D, EEF1G, EEF2, EFHD2, EFTUD2, EHBP1L1, EHD4, EHMT1, EHMT2, EIF2A, EIF2B1, EIF2B4, EIF2S1, EIF2S2, EIF2S3, EIF3A, EIF3B, EIF3C, EIF3D, EIF3E, EIF3F, EIF3H, EIF3I, EIF3L, EIF3M, EIF4A1, EIF4A3, EIF4B, EIF4E, EIF4G1, EIF4G2, EIF4G3, EIF5, EIF5AL1, EIF5B, ELAVL1, ELMO1, ELMO2, ELOVL1, ELP4, EMC1, EML4, ENO1, ENY2, EP400, EPB41L1, EPC1, EPRS1, ERAP1, ERH, ERLEC1, ERLIN1, ERP29, ESD, ESYT1, ETF1, EVL, EWSR1, EXOC1, EXOC4, EXOSC10, EXOSC2, EXOSC3, EXOSC4, EXOSC5, EXOSC6, EXOSC8, EXOSC9, EZR, F13A1, FABP3, FABP4, FABP5, FAM120A, FAM120C, FAM91A1, FAR1, FAR2, FASN, FASTKD5, FAU, FBP1, FBRS, FCGRT, FER, FERMT3, FGFR2, FH, FIBCD1, FIP1L1, FKBP15, FKBP1A, FKBP2, FLG2, FLII, FLNA, FLNB, FMNL1, FMR1, FN1, FOXK2, FPR3, FRG1, FRMD4A, FSCN1, FTL, FUBP1, FUBP3, FUS, FXR1, FXR2, FYTTD1, G3BP1, G3BP2, G6PD, GALE, GALM, GALNT12, GAPDH, GART, GATAD2A, GATAD2B, GBF1, GDI1, GDI2, GEMIN4, GEMIN5, GEMIN8, GFOD1, GFPT1, GGA2, GID4, GID8, GIGYF2, GIMAP4, GIT1, GIT2, GLB1, GLIPR2, GM2A, GMFG, GNAI2, GNB4, GNPDA1, GNS, GOLGA3, GOLT1B, GOT1, GOT2, GPATCH8, GPBP1L1, GPD1, GPI, GPNMB, GPR158, GRB2, GSDMA, GSN, GSPT1, GSR, GSS, GSTK1, GSTO1, GSTP1, GTF3C4, H1-0, H1-10, H1-2, H1-4, H1-5, H1-8, H2AC20, H2AC25, H2BC18, H3-7, H6PD, HADHA, HADHB, HAL, HARS2, HBA2, HBB, HCFC1, HCLS1, HDAC1, HDAC2, HDAC3, HDGF, HDLBP, HEATR5B, HECTD3, HERC2, HEXIM1, HGS, HIRA, HIVEP3, HK1, HK3, HLA-A, HLA-B, HLA-C, HLA-DPB1, HLA-DQB1, HLA-DRB1, HM13, HMGA1, HMGB1, HMOX1, HNRNPA0, HNRNPA2B1, HNRNPA3, HNRNPAB, HNRNPC, HNRNPH1, HNRNPH2, HNRNPK, HNRNPL, HNRNPU, HNRNPUL1, HP1BP3, HPX, HRG, HRNR, HSD17B12, HSD17B4, HSP90AA1, HSP90AB1, HSP90B1, HSPA4, HSPA5, HSPA8, HSPA9, HSPB1, HSPD1, HSPH1, HTATSF1, HVCN1, ICAM1, IDH1, IGF2BP2, IGF2R, IGLL5, IL16, IL1RN, ILF2, ILF3, IMPDH1, IMPDH2, ING4, INTS1, INTS2, INTS7, IPO7, IQGAP1, IRF2BP1, IRF2BPL, IRS2, IST1, ITGAE, ITGAM, ITGAX, ITGB1, ITGB2, ITIH2, ITPA, ITPK1, JAKMIP2, JUN, JUP, KANSL3, KARS1, KAT2B, KAT5, KAT7, KCTD12, KCTD18, KDM6A, KHDRBS1, KHSRP, KIAA0930, KIAA1614, KIF2A, KLC1, KLF4, KLHL6, KLK13, KPLCE, KPNA1, KPNA3, KPNB1, KPRP, KRT1, KRT10, KRT13, KRT14, KRT16, KRT17, KRT2, KRT27, KRT3, KRT38, KRT4, KRT5, KRT6A, KRT6B, KRT7, KRT73, KRT77, KRT78, KRT80, KRT86, KRT9, KTN1, LACTB, LAMA5, LAMB2, LAMP1, LAP3, LARP1, LARP4, LARP4B, LASP1, LBR, LCP1, LCP2, LDHA, LDHB, LENG9, LGALS1, LGALS3, LGALS9, LIMS1, LIPA, LMAN1, LMAN2, LMF1, LMNA, LNPEP, LPCAT2, LPCAT3, LRCH1, LRCH3, LRCH4, LRP1, LRPAP1, LRPPRC, LRRC47, LRRC59, LRRFIP1, LSM14A, LSM14B, LSM6, LSM7, LTA4H, LTF, LUC7L, LUC7L3, LUZP1, LZTR1, M6PR, MAEA, MAGOH, MAOA, MAP1A, MAP1S, MAP2K1, MAP3K4, MAP4, MAP7D1, MAPK1, MAPKAPK3, MAPKBP1, MAPRE1, MARCHF7, MARK2, MAT2A, MATK, MBD2, MBNL1, MBTD1, MCRS1, MDH1, MDH2, MEAF6, MED1, MED10, MED11, MED12, MED13, MED14, MED15, MED16, MED17, MED18, MED20, MED21, MED23, MED24, MED25, MED26, MED27, MED29, MED30, MED31, MED4, MED6, MED8, MED9, MFAP1, MFAP4, MGST2, MIA3, MIB1, MICALL2, MIF, MLEC, MLLT1, MMRN1, MNDA, MOB4, MORC2, MOV10, MPO, MRC1, MSN, MTA2, MTCL2, MTDH, MTHFD1, MTMR3, MTREX, MVP, MYCBP2, MYH7, MYH9, MYL6, MYLK4, MYO18A, MYO1E, MYO1F, MYOF, MZT2B, NAA15, NADSYN1, NANS, NAPA, NAPG, NARS1, NAV1, NBN, NCALD, NCBP1, NCBP2, NCEH1, NCF2, NCF4, NCKAP1L, NCKAP5L, NCLN, NCOA3, NCOA6, NCOR1, NCSTN, NDUFC1, NEDD9, NEFH, NEK9, NES, NEURL4, NFAT5, NFKB1, NFKBIE, NHP2, NHSL1, NIBAN1, NIBAN2, NISCH, NKIRAS2, NMT1, NNT, NOMO2, NONO, NOP10, NOP56, NOP58, NPC1, NPEPPS, NPM1, NPTXR, NSF, NSUN2, NTRK1, NUCLEOLIN, NUDC, NUDT21, NUFIP2, NUP153, NUP214, NUP50, NUP88, NUP93, OGFR, OGT, OS9, OSBPL8, OSTF1, OTUD4, P4HB, PA2G4, PABPC1, PABPC4, PACS1, PACSIN2, PAFAH1B1, PAK2, PALLD, PARK7, PARP4, PAX9, PAXIP1, PBRM1, PBXIP1, PC, PCBP1, PCBP2, PCM1, PCMT1, PCYOX1, PCYT1A, PDAP1, PDCD6IP, PDE12, PDIA3, PDIA4, PDIA6, PDLIM2, PDLIM5, PEPD, PFKL, PFKP, PFN1, PGD, PGK1, PGM2, PGRMC1, PHC3, PHF5A, PHF6, PI4K2A, PI4KA, PICALM, PIEZO1, PIK3R1, PIK3R6, PIP, PIP4K2A, PKM, PKP1, PLD3, PLEC, PLEK, PLIN3, PLOD1, PLOD3, PLP2, PNN, PNPLA6, POF1B, POLD1, POLDIP3, POLR2A, POLR2K, POR, POTEE, PPFIBP1, PPIA, PPIB, PPIL4, PPM1F, PPP1CA, PPP1R18, PPP2R1A, PRAM1, PRDX1, PRDX2, PRDX3, PRDX6, PRKAR1A, PRKAR2A, PRKCSH, PRP4K, PRPF19, PRPF3, PRPF31, PRPF4, PRPF40A, PRPF6, PRPF8, PRPH, PRR12, PRRC1, PRRC2A, PRRC2B, PRRC2C, PSAP, PSMA1, PSMA2, PSMA3, PSMA5, PSMA7, PSMB1, PSMB2, PSMB3, PSMB4, PSMB5, PSMB6, PSMB8, PSMC1, PSMC2, PSMC4, PSMC6, PSMD1, PSMD11, PSMD12, PSMD13, PSMD14, PSMD2, PSMD3, PSMD4, PSMD5, PSMD8, PSME1, PSME2, PSPC1, PSTPIP2, PTBP1, PTBP3, PTGS1, PTPN1, PTPN12, PTPN22, PTPN23, PTPN6, PTPRE, PTRH2, PURA, PURB, PYCARD, PYGL, QDPR, QSOX1, RAB10, RAB11B, RAB11FIP1, RAB14, RAB17, RAB18, RAB1A, RAB1B, RAB21, RAB2A, RAB31, RAB4A, RAB5B, RAB5C, RAB6A, RAB7A, RAB8A, RABL6, RAC1, RAC2, RAD23B, RAD50, RALGAPA2, RALGAPB, RALY, RAN, RANBP10, RANBP9, RAP1A, RARS1, RBBP4, RBBP5, RBBP7, RBCK1, RBM17, RBM19, RBM25, RBM39, RBM47, RBM4B, RBMS1, RBPJ, RCOR1, RDH11, RECK, REEP5, REL, RELA, RELB, RER1, RHOA, RMND5A, RNF2, RNF214, RNF31, RNH1, RPA1, RPAP3, RPL10A, RPL11, RPL12, RPL13, RPL13A, RPL14, RPL15, RPL18A, RPL19, RPL21, RPL23, RPL24, RPL27A, RPL28, RPL29, RPL3, RPL34, RPL35, RPL35A, RPL36, RPL36A, RPL36AL, RPL37A, RPL38, RPL4, RPL5, RPL6, RPL7, RPL7A, RPL9, RPLP0, RPLP1, RPLP2, RPN1, RPN2, RPRD2, RPS10, RPS11, RPS12, RPS13, RPS14, RPS16, RPS18, RPS19, RPS19BP1, RPS2, RPS20, RPS21, RPS23, RPS25, RPS27, RPS27A, RPS28, RPS29, RPS3, RPS3A, RPS4X, RPS4Y1, RPS6, RPS6KA3, RPS7, RPS8, RPS9, RPSA, RRBP1, RSBN1, RSBN1L, RSU1, RTN3, RTN4, RUNX1, RUVBL1, RUVBL2, S100A10, S100A11, S100A14, S100A4, S100A6, S100A7, S100A8, S100A9, SACM1L, SAMHD1, SAP30BP, SAP30L, SAR1A, SART1, SCAMP1, SCAMP2, SCAMP3, SCAMP4, SCFD1, SCN9A, SCP2, SDAD1, SEC13, SEC16A, SEC22B, SEC23A, SEC23B, SEC24A, SEC24B, SEC31A, SEC61A1, SEL1L, SEPTIN6, SEPTIN7, SEPTIN9, SERPINB1, SERPINB12, SERPINB3, SERPINB6, SERPINC1, SERPINF2, SERPINH1, SET, SETD1A, SETD3, SF1, SF3A1, SF3A2, SF3A3, SF3B1, SF3B2, SF3B3, SF3B4, SF3B5, SFMBT1, SFPQ, SFSWAP, SGPL1, SH2D3C, SH3BGRL, SH3BGRL3, SH3BP1, SH3GLB1, SH3GLB2, SHARPIN, SHKBP1, SHROOM3, SIK3, SIN3A, SIPA1L3, SKAP2, SLAIN2, SLC25A11, SLC25A3, SLC25A4, SLC25A5, SLC27A3, SLC34A1, SLC35E1, SLC9A7, SLTM, SMARCA2, SMARCA5, SMARCB1, SMARCC1, SMARCC2, SMARCD1, SMARCE1, SMU1, SNAPIN, SND1, SNRNP200, SNRNP40, SNRNP70, SNRPA, SNRPA1, SNRPB, SNRPB2, SNRPC, SNRPD1, SNRPD2, SNRPD3, SNRPE, SNRPF, SNRPG, SNX1, SNX2, SNX3, SNX5, SOAT1, SORT1, SPATA2L, SPCS3, SPECC1L, SPR, SPRR1B, SPTAN1, SQSTM1, SRCAP, SRP14, SRP54, SRP68, SRP72, SRP9, SRPK2, SRPRB, SRRM1, SRRM2, SRSF10, SRSF11, SRSF2, SRSF5, SRSF7, SSB, SSR4, ST13, STAT1, STAU1, STAU2, STIP1, STK4, STRAP, STRIP1, STRN, STRN4, STT3A, STT3B, STX12, STX16, STX7, STXBP5, SUGT1, SUMO1, SUPT3H, SUPT7L, SUPV3L1, SURF4, SYMPK, SYNCRIP, SYNGR2, SYNJ2, SYNPO, SYNRG, TADA1, TAF1, TAF10, TAF12, TAF15, TAF2, TAF4, TAF5, TAF5L, TAF6, TAF7, TAF8, TAF9, TAGLN2, TALDO1, TAP1, TAPBP, TARDBP, TARS1, TBC1D5, TBC1D9B, TBK1, TBL1XR1, TBL2, TBP, TBXAS1, TCOF1, TCP1, TDRD3, TECR, TENT4A, TENT4B, TEX264, TFCP2, TFG, TFIP11, TFRC, TGM1, TGM2, TGM3, THBS1, THEMIS2, THOC1, THOC2, THOC3, THOC6, THOC7, THRAP3, THUMPD1, TICRR, TJAP1, TJP2, TKT, TLN1, TLR8, TM9SF3, TMCO1, TMED10, TMED4, TMED5, TMED7, TMED9, TMEM163, TMEM200B, TMEM33, TMEM43, TMOD2, TMOD3, TMSB4X, TMX1, TNK2, TNPO1, TNPO3, TNRC6A, TNRC6B, TNRC6C, TNS3, TOLLIP, TOP1, TOP2B, TOR1AIP1, TOR1AIP2, TPI1, TPM3, TPM4, TPP1, TPRN, TRA2B, TRAF1, TRAF7, TRERF1, TRIM21, TRIM22, TRIM25, TRIM28, TRIM65, TRIP12, TRMT6, TRPV2, TRRAP, TSC1, TSC2, TSLIG3A, TUBA1A, TUBA4A, TUBB, TUBB4B, TUBB6, TUBG1, TUBGCP2, TUBGCP3, TUFM, TUT7, TXN, TXNL1, TYROBP, U2AF2, UBA1, UBAP2, UBAP2L, UBE2K, UBE2V2, UBN1, UBN2, UBR5, UBXN1, UCHL5, UFL1, UGDH, UGGT1, UGP2, UPF1, UPF2, UPP1, UQCRC1, USO1, USP10, USP19, USP24, USP39, USP9X, VAC14, VAMP3, VAMP8, VAPA, VAPB, VARS1, VASP, VAT1, VCL, VCP, VDAC1, VDAC2, VIM, VPS13A, VPS16, VPS26A, VPS29, VPS33A, VPS35, VPS45, VPS72, VTA1, VTN, VWA5A, WARS1, WAS, WASF2, WDR1, WDR11, WDR26, WDR33, WDR37, WDR5, WDR77, WDR81, WDR82, WDR91, WFS1, WIPF1, WIZ, WTAP, WWP2, XPO1, XRCC5, XRCC6, XRN2, YARS1, YBX1, YEATS4, YIPF5, YPEL5, YWHAB, YWHAE, YWHAG, YWHAH, YWHAQ, YWHAZ, ZAP70, ZBTB1, ZC3HAV1, ZCCHC2, ZFR, ZFYVE16, ZMPSTE24, ZNF318, ZNF609, ZNF638, ZNF778, ZYX, ZZEF1, ZZZ3
Column: JCB_202205130_TableS1.xlsx-Raw_data_donors_1_and_2-Gene_Symbol
Caption: The mass spectrometry also revealed proteins involved in organelle trafficking and in immune signaling (**Table S1**)  shows IST1 pulldown mass spectrometry results  Click here for additional data file

Genes (1363): A1BG, A2M, AARS1, ABCD1, ABCF1, ABHD10, ABHD12, ABHD16A, ABI1, ACAA2, ACAD9, ACADM, ACADVL, ACAT1, ACE, ACIN1, ACLY, ACO2, ACOT1, ACOT13, ACSL1, ACSL3, ACSL5, ACTB, ACTBL2, ACTG1, ACTG2, ACTL6A, ACTN1, ACTN4, ACTR1A, ACTR2, ACTR3, ADPGK, ADPRS, ADSS2, AFG3L2, AFP, AFTPH, AGAP3, AGFG1, AHCY, AHNAK, AHNAK2, AHSG, AIFM1, AIMP1, AIP, AKAP13, AKR1A1, ALAD, ALB, ALDH16A1, ALDH18A1, ALDH1A2, ALDH9A1, ALDOA, ALMS1, ALOX12B, ALOX15, ALOX5AP, AMPD2, ANKRD17, ANPEP, ANXA1, ANXA11, ANXA2, ANXA4, ANXA5, ANXA6, ANXA7, AP1B1, AP1G1, AP1M1, AP2B1, AP2M1, AP2S1, AP3B1, AP3M1, AP3S1, APC, APEH, APEX1, API5, APOBEC3F, APOBR, APOE, APOH, APOL2, APRT, ARC, ARCN1, ARF4, ARGLU1, ARHGAP1, ARHGAP25, ARHGAP30, ARHGDIA, ARHGEF18, ARHGEF40, ARHGEF6, ARHGEF7, ARID1B, ARID3A, ARL6IP5, ARL8B, ARMC8, ARNT, ARPC1B, ARPC2, ARPC3, ARPC4, ARPC5, ARPC5L, ASPH, ATAD3B, ATG3, ATG7, ATG9A, ATIC, ATL3, ATP13A1, ATP1A1, ATP2A1, ATP2A2, ATP2A3, ATP5F1A, ATP5F1B, ATP5F1C, ATP5F1D, ATP5ME, ATP5MF, ATP5MG, ATP5MK, ATP5PB, ATP5PD, ATP5PO, ATP6AP1, ATP6V0A1, ATP6V0A2, ATP6V0D1, ATP6V1A, ATP6V1B2, ATP6V1C1, ATP6V1E1, ATP6V1H, ATXN1, ATXN1L, ATXN2L, AZGP1, B2M, BAG3, BAG6, BCAR1, BCAR3, BCL9L, BEND3, BHLHE40, BICD1, BLTP3B, BLVRA, BLVRB, BOD1L1, BRD8, BTF3L4, BTK, C1orf174, C3, CA2, CABIN1, CACYBP, CALM2, CALR, CAMK2G, CAMSAP3, CANX, CAP1, CAPG, CAPN1, CAPRIN1, CAPZA1, CAPZA2, CAPZB, CARM1, CASP14, CASP3, CAT, CCDC47, CCDC88B, CCNC, CCNK, CCT2, CCT3, CCT4, CCT5, CCT6A, CCT7, CCT8, CD1B, CD44, CDA, CDAN1, CDC23, CDC42, CDC42BPB, CDC50A, CDC5L, CDK11A, CDK5RAP3, CDKN2AIP, CDO1, CENPV, CEP170, CEP85, CES1, CHD4, CHERP, CHP1, CHTF8, CKAP4, CKAP5, CKB, CLASP1, CLCN5, CLEC4M, CLIC1, CLIC4, CLINT1, CLPTM1, CLTA, CLTC, CNDP2, CNOT1, CNOT10, CNOT12, CNOT2, CNOT3, CNOT6L, CNOT7, CNOT8, COMP, COMT, COPA, COPB2, COPE, COPG1, CORO1A, CORO1B, CORO1C, CORO7, COTL1, COX4I1, COX5B, COX6B1, COX6C, COX7A2, COXFA4, COXFA4L3, CPPED1, CPSF1, CPSF2, CPSF3, CPSF7, CPT2, CPVL, CRABP2, CREBBP, CRIP1, CROCC, CS, CSK, CSTB, CSTF2, CSTF2T, CTNNA1, CTNNB1, CTSB, CTSS, CTSZ, CTTNBP2NL, CUX1, CYB5R3, CYC1, CYFIP1, CYP27A1, DAPK3, DARS1, DBI, DBNL, DCAF7, DCD, DCP1A, DCP1B, DCTN1, DCTN2, DCTN3, DCTN4, DDB1, DDI2, DDOST, DDRGK1, DDX17, DDX20, DDX23, DDX39A, DDX3X, DDX46, DDX5, DDX6, DECR1, DECR2, DEF6, DENND4C, DERL1, DES, DHCR7, DHRS7, DHRS9, DHX15, DHX30, DHX9, DIDO1, DLD, DLST, DMBT1, DMXL2, DNAAF1, DNAH3, DNAJC13, DNM2, DNTTIP1, DOCK8, DOK2, DOP1B, DPM3, DPYSL2, DRG1, DSC1, DSG1, DSP, DTD1, DYNC1H1, DYNC1I2, DYNLL2, DYSF, ECH1, ECHS1, EDARADD, EDC3, EDC4, EEF1A1, EEF1D, EEF1G, EEF2, EFHD2, EFTUD2, EHBP1L1, EHD4, EHMT1, EHMT2, EIF2A, EIF2S1, EIF2S3, EIF3A, EIF3B, EIF3C, EIF3E, EIF3F, EIF3I, EIF3K, EIF3L, EIF4A1, EIF4A3, EIF4B, EIF4E, EIF4G1, EIF4G3, EIF4H, EIF5, EIF5AL1, EIF5B, EIF6, ELAVL1, ELOVL1, EMC1, EML4, ENDOD1, ENO1, EP400, EPB41L1, EPB41L2, EPC1, EPHX1, EPRS1, ERAP1, ERCC6, ERLIN1, ERMP1, ERP29, ERP44, ESD, ESYT1, ETF1, ETFB, ETHE1, EVL, EWSR1, EXOC3L4, EXOSC10, EXOSC2, EXOSC4, EXOSC5, EXOSC6, EXOSC8, EXOSC9, EZR, F13A1, F5, FABP3, FABP4, FABP5, FAM120A, FAM120C, FAR1, FAR2, FASN, FBP1, FBXO11, FCGRT, FDX1, FERMT3, FGB, FGFR2, FH, FIP1L1, FKBP15, FKBP2, FLG2, FLII, FLNA, FLNB, FMR1, FN1, FOXK2, FPR3, FRG1, FRK, FSCN1, FTL, FUBP1, FUBP3, FUS, FXR1, FXR2, G3BP1, G3BP2, G6PD, GALE, GALM, GALNT12, GALNT2, GAPDH, GART, GATAD2A, GATAD2B, GBF1, GDI1, GDI2, GDPD5, GEMIN4, GEMIN5, GFOD1, GGCT, GID4, GID8, GIMAP4, GIT1, GIT2, GLB1, GLIPR2, GLO1, GLS, GLUD1, GMFG, GMIP, GNAI2, GNB1, GNG5, GNPDA1, GOT1, GOT2, GPD1, GPD2, GPNMB, GPRASP2, GPX1, GRAMD1A, GRB2, GRN, GSDMA, GSN, GSR, GSS, GSTK1, GSTO1, GSTP1, GTF3C3, H1-4, H1-8, H2AC20, H2BC21, H6PD, HADHA, HADHB, HARS2, HBB, HCFC1, HCLS1, HDAC2, HDAC3, HEATR5B, HECTD3, HGS, HIBADH, HIRA, HK1, HK3, HLA-A, HLA-B, HLA-C, HLA-DPA1, HLA-DRA, HLA-DRB1, HLA-DRB3, HLA-DRB4, HLA-DRB5, HM13, HNRNPA2B1, HNRNPC, HNRNPF, HNRNPH1, HNRNPH2, HNRNPK, HNRNPR, HNRNPU, HNRNPUL1, HPX, HSD17B10, HSD17B12, HSD17B4, HSP90AA1, HSP90AB1, HSP90B1, HSPA4, HSPA5, HSPA8, HSPA9, HSPB1, HSPD1, HSPE1-MOB4, HSPH1, HTATSF1, HTT, HVCN1, IDH1, IDH2, IDH3A, IGF2BP2, IGF2R, IGHMBP2, IGLL5, IL16, IL1RN, ILF2, ILF3, IMMT, IMPDH1, IMPDH2, INPPL1, INTS1, IPO7, IQGAP1, IRF2BPL, IRS2, IST1, ITGAM, ITGAX, ITGB1, ITGB2, ITIH2, ITPK1, IVD, JUN, JUP, KANSL3, KARS1, KAT2B, KAT5, KCNAB2, KCTD12, KCTD18, KDM5A, KHDRBS1, KHSRP, KIF2A, KLF4, KLHL6, KLK13, KPLCE, KPNA5, KPNB1, KPRP, KRT1, KRT10, KRT14, KRT16, KRT17, KRT2, KRT31, KRT5, KRT6A, KRT6B, KRT77, KRT78, KRT80, KRT9, LACRT, LACTB, LAMP1, LAP3, LARP1, LARP4, LARP4B, LASP1, LBR, LCN1, LCP1, LCP2, LDHA, LDHB, LGALS1, LGALS3, LGALS3BP, LGALS9, LIMS1, LIPA, LITAF, LMAN1, LMAN2, LNPEP, LONP1, LPCAT2, LPCAT3, LPXN, LRCH1, LRCH3, LRCH4, LRP1, LRPPRC, LRRC47, LRRC59, LRRFIP1, LSM14A, LSM3, LSM7, LTA4H, LTF, LUC7L3, LUZP1, LYN, LZTR1, M6PR, MACF1, MAEA, MAGOH, MAGT1, MAN1A1, MAOA, MAOB, MAP1B, MAP1S, MAP2K1, MAP4, MAP7D1, MAPK1, MAPKAPK3, MAPKBP1, MAPRE1, MARK2, MAT2A, MBOAT7, MBTD1, MCTS1, MDH1, MDH2, ME2, MED1, MED10, MED12, MED13, MED13L, MED14, MED15, MED16, MED20, MED23, MED24, MED25, MED26, MED27, MED29, MED30, MED6, MED8, MGST2, MIB1, MICAL1, MICALL2, MIF, MLEC, MNDA, MOGS, MOV10, MPO, MRC1, MSN, MTA2, MTCL2, MTDH, MTHFD1, MVP, MYCBP2, MYH14, MYH9, MYL9, MYO18A, MYO1E, MYO1F, MYOF, NACA, NAGK, NAPA, NARS1, NAT10, NAV1, NCEH1, NCF2, NCKAP1L, NCKAP5L, NCLN, NCOA3, NCOA6, NCOR1, NCOR2, NCSTN, NDUFA10, NDUFA2, NDUFA6, NDUFB4, NDUFC1, NDUFS1, NDUFS2, NDUFS3, NDUFV1, NEDD1, NEDD9, NEK9, NES, NFAT5, NFKBIE, NHSL1, NIBAN1, NIBAN2, NISCH, NME1, NNT, NOD1, NONO, NOP56, NOP58, NPC1, NPC2, NPEPPS, NSF, NTRK1, NUCLEOLIN, NUDT21, NUFIP2, NUP153, NUP188, NUP210, NUP214, NUP88, NUP93, OGDH, OGFR, OGT, OLA1, OSBPL3, OSBPL8, OSTC, OSTF1, OTUD4, P4HB, PABPC1, PABPC4, PACS1, PACSIN2, PAK2, PALLD, PARK7, PARP6, PATL1, PAX9, PBRM1, PBXIP1, PC, PCBP1, PCBP2, PCK2, PCMT1, PCYOX1, PCYT1A, PDCD6IP, PDHA1, PDHB, PDIA3, PDIA4, PDIA6, PDLIM5, PDXK, PEPD, PFKL, PFKP, PFN1, PGAM5, PGD, PGK1, PGLS, PGM1, PGM2, PGRMC1, PGRMC2, PHB1, PHF5A, PI4K2A, PIEZO1, PIP4K2A, PKM, PKP1, PLCB2, PLCG2, PLD3, PLEC, PLEK, PLIN3, PLOD1, PLOD3, PLP2, PNN, PNP, PNPLA6, POLDIP3, POLR2K, POR, POSTN, PPCS, PPFIA1, PPIA, PPIB, PPIG, PPIL4, PPM1F, PPP1CA, PPP1CB, PPP1R18, PPP2CA, PPP2R1A, PPP6R1, PRAM1, PRAMEF5, PRDX1, PRDX2, PRDX3, PRDX6, PRKAR1A, PRKAR2A, PRKCSH, PRKDC, PRMT1, PRP4K, PRPF19, PRPF3, PRPF31, PRPF38B, PRPF4, PRPF40A, PRPF6, PRPF8, PRRC2A, PRRC2B, PRRC2C, PRSS3, PSIP1, PSMA1, PSMA2, PSMA3, PSMA5, PSMA6, PSMA7, PSMB2, PSMB3, PSMB4, PSMB6, PSMB8, PSMC1, PSMC2, PSMC4, PSMC6, PSMD1, PSMD11, PSMD13, PSMD14, PSMD2, PSMD3, PSMD7, PSMD8, PSME1, PSME2, PSPC1, PTBP1, PTGS1, PTPN1, PTPN22, PTPN23, PTPN6, PTPRE, PURA, PURB, PYCARD, PYGB, QSOX1, RAB10, RAB11A, RAB11FIP1, RAB14, RAB18, RAB1A, RAB1B, RAB21, RAB2A, RAB3A, RAB4B, RAB5A, RAB5C, RAB6A, RAB7A, RAB8A, RAC2, RAD50, RALGAPA1, RALGAPA2, RALGAPB, RALY, RAN, RANBP10, RANBP9, RANGAP1, RAP1A, RARS1, RASAL2, RBBP4, RBBP5, RBBP7, RBCK1, RBM25, RBM39, RBM47, RDH11, REL, RELA, RELB, RNF150, RNF2, RNF31, RNH1, RO60, RPL10A, RPL11, RPL12, RPL13, RPL14, RPL15, RPL18A, RPL19, RPL23, RPL24, RPL28, RPL3, RPL34, RPL36A, RPL37A, RPL5, RPL7, RPL7A, RPL9, RPLP0, RPN1, RPN2, RPS10, RPS11, RPS12, RPS13, RPS14, RPS16, RPS18, RPS19, RPS2, RPS20, RPS21, RPS23, RPS25, RPS27A, RPS27L, RPS28, RPS29, RPS3, RPS3A, RPS4X, RPS4Y1, RPS6, RPS6KA2, RPS7, RPS8, RPS9, RPSA, RRBP1, RSBN1, RSBN1L, RTN4, RUNX1, RUVBL1, RUVBL2, S100A10, S100A11, S100A4, S100A6, S100A7, S100A8, S100A9, SACK1H, SACM1L, SAMHD1, SAR1A, SART1, SBDS, SCAMP2, SCAMP3, SCAMP4, SCCPDH, SCFD1, SCGB2A1, SCIN, SCN9A, SDHA, SDHB, SEC16A, SEC22B, SEC23A, SEC23B, SEC24A, SEC24B, SEC31A, SEC61A1, SEL1L, SEPTIN7, SERPINB1, SERPINB12, SERPINB4, SERPINB6, SERPINC1, SERPINF2, SET, SETD1A, SF3A1, SF3A3, SF3B1, SF3B2, SF3B3, SF3B4, SFPQ, SFXN1, SFXN3, SH3BGRL, SH3BGRL3, SH3BP1, SH3GLB2, SHARPIN, SHKBP1, SHMT2, SHPK, SIN3A, SIPA1L3, SKAP2, SKIC8, SLAIN2, SLC12A9, SLC25A11, SLC25A13, SLC25A20, SLC25A24, SLC25A3, SLC25A5, SLC25A6, SLC27A3, SLC9A7, SLK, SMARCA2, SMARCA4, SMARCA5, SMARCB1, SMARCC1, SMARCC2, SMARCD1, SMARCE1, SMN1, SND1, SNRNP200, SNRNP40, SNRNP70, SNRPA, SNRPA1, SNRPB, SNRPB2, SNRPD1, SNRPD2, SNRPD3, SNRPE, SNRPF, SNRPG, SNX1, SNX2, SNX3, SOAT1, SPATA2L, SPCS3, SPECC1L, SPEN, SPIN4, SPR, SPRR1B, SPRR2D, SRPK2, SRRM2, SRSF11, SRSF2, SRSF6, SRSF7, SSBP1, SSR4, STAU1, STIP1, STK4, STOML2, STRAP, STRBP, STRIP1, STRN, STRN4, STT3A, STT3B, STX12, STX7, STXBP5, SUCLA2, SUCLG2, SUMO1, SUPT3H, SUPT7L, SURF4, SYK, SYMPK, SYNCRIP, SYNGR2, SYNPO, SYNRG, TADA1, TAF12, TAF4, TAF5, TAF5L, TAF6, TAF6L, TAF9B, TAGLN2, TALDO1, TAOK1, TAP1, TAP2, TAPBP, TARDBP, TBC1D10C, TBK1, TBL1XR1, TBXAS1, TCIRG1, TCOF1, TCP1, TFG, TFIP11, TFRC, TGM1, TGM2, TGM3, THBS1, THOC1, THOC2, THOC6, THRAP3, TJAP1, TJP2, TKT, TLN1, TLR8, TM9SF3, TMCO1, TMED10, TMED4, TMED5, TMED7, TMED9, TMEM109, TMEM33, TMEM43, TMF1, TMOD3, TMX1, TNK2, TNPO2, TNPO3, TNRC6A, TNRC6B, TNRC6C, TNS3, TOLLIP, TOM1, TOP1, TOP2B, TOR1AIP2, TPI1, TPM1, TPM3, TPM4, TPP1, TPRN, TRA2B, TRAPPC3, TRERF1, TRIM21, TRIM25, TRIM28, TRIM56, TRIP12, TRMT6, TRPV2, TRRAP, TSC1, TSC2, TSPO, TUBA1A, TUBA4A, TUBB, TUBB3, TUBB4B, TUBB6, TUBG1, TUBGCP2, TUBGCP3, TUBGCP4, TUBGCP6, TUFM, TWF1, TXN, TYROBP, U2AF2, UBA1, UBAP2, UBAP2L, UBE2NL, UBQLN1, UBR5, UCHL3, UFL1, UGDH, UGGT1, UGP2, UPF1, UPP1, UQCRC1, USO1, USP10, USP24, USP39, USP9X, UTY, VAC14, VAMP3, VAMP7, VAMP8, VAPA, VARS1, VASP, VAT1, VCL, VCP, VDAC1, VDAC2, VDAC3, VIM, VPS13C, VPS29, VPS35, VPS45, VTN, WARS1, WAS, WDFY4, WDR1, WDR11, WDR26, WDR33, WDR37, WDR5, WDR81, WDR82, WDR91, WFS1, WIPF1, WIZ, XPO1, XRCC5, XRCC6, XRN2, YARS1, YBX1, YIPF6, YPEL5, YWHAB, YWHAE, YWHAG, YWHAH, YWHAQ, YWHAZ, ZC3HAV1, ZCCHC2, ZFYVE16, ZFYVE26, ZMPSTE24, ZNF318, ZNF609, ZNF638, ZYX, ZZEF1
Column: JCB_202205130_TableS1.xlsx-Raw_data_donors_3_and_4-Gene_Symbol

Paper: PMC10200693
